Gene lists read by software from the paper's tables and supplementary files (Rummagene). Names were converted to human gene symbols, whatever the organism studied; row order is not kept.

Genes (1424): IL15RA, KLRG1, PLAC8, PIK3R6, TGFBR1, KCTD14, ABHD10, S100A9, PRELID3A, EPDR1, INHBA, NBPF1, SDC4, SLAMF1, CHN2, MKS1, TRPV4, VSIR, MAMLD1, VANGL1, SLC2A6, RCSD1, AP3M2, MERTK, DYRK3, CEP131, SLCO2B1, CYB5R5, NCCRP1, BCL9L, TLR3, GOLGA4, TMEM37, HVCN1, PKIG, TFEB, TECPR1, PLCB2, GCLM, GSPT1, CCL24, GNG2, ANKRD44, CXCL1, FSIP1, GLS, PGF, CDKN2B, ARHGEF3, MOB3B, PXN, GCH1, PTPRO, NISCH, SLCO4A1, LRP12, FES, UTS2, IDO1, PLXDC2, PAQR8, SERPINE2, PDE4D, DNAJB9, ARHGAP22, CXCR2, TCAF2, NAA40, IFIT2, ADA, TLR5, GAS2L3, PCYT2, BAALC, C1orf162, TNC, CASP2, SFXN3, FJX1, CD200R1, ACOT11, SAMTOR, PPP1R3B, CORO1A, DNTTIP2, ZNF385A, TXN, STK36, MYO1G, HEY1, SLC22A4, LILRB1, FRRS1, LPAR5, MRI1, DDX21, ANTXR2, COQ10B, TET2, CCDC125, SCN9A, INSIG2, PLEKHO1, RIPOR1, CXCL2, C9, HNRNPC, UNG, CMPK2, METRNL, TMEM117, MCM3, MCM2, HSPA13, ARPIN, CXCL8, JAG1, SLAMF6, EDN1, CAMKK1, MIDEAS, DEPP1, CD274, HTR2A, RASSF5, CXCL10, RAB33A, SLC68A1, DCP1A, PTPN12, MEF2C, CLCF1, PDGFRL, DGLUCY, MBOAT1, CSRP1, BCL2L11, BTG2, CORO1C, LAD1, SLC25A20, EXTL2, CORO2A, N4BP1, SLC46A1, HDDC3, RHOBTB1, CYP2S1, LMAN2L, ARHGAP24, LYRM4, GTF2B, CCL23, AFG2B, IRAK2, SGPP2, ZC3H12C, SEMA3A, HES6, PHF11, AVPI1, ATG4C, ALDH3B1, PLA2G15, SLC41A2, MT1X, OSBPL11, CKB, IL19, DAPP1, DLL1, KCNN4, DGKZ, B3GNT2, KDM6B, GJB2, CDK5, NFKB1, SCARF1, SNX10, GNPDA1, CDKN1A, RASGRP1, REPIN1, WARS1, TRIM25, MAPKAPK2, ST3GAL1, ABCD1, CSK, PER3, VAV1, CXCL6, SMAP2, HAVCR2, FN3KRP, NUP85, HDAC5, TMIGD3, GPRC5A, TMC6, DESI1, AP2A2, MT2A, ZNF333, CFAP46, SATB1, WAS, TREM1, STEAP4, AKT3, TNFRSF11B, SIPA1L1, ZBTB17, NABP1, PVR, CLEC4E, TK2, SORBS3, NECTIN2, ZNF232, CD28, MMP10, BNIP3, PPARD, OTULINL, IL24, XRN1, SERPINB9, NIPSNAP1, MTF1, EVL, TRIM32, ZMYM3, AREG, FUT8, PTGS1, FLYWCH1, SH3BP1, TMEM217, IL27, IL7R, TACC3, CD55, CCR7, NDEL1, TNFSF12, CD38, SOCS1, NBPF9, KREMEN1, GBP1, PPP1R15A, NOP58, PDE4B, LDLRAD3, PITHD1, STEAP1, G0S2, SLCO5A1, PPBP, ACOD1, FOSL1, PRAM1, VCAN, PIGA, CCL3, PTPN1, GIMAP1, TBC1D10C, POC1B-GALNT4, MPPE1, SLC23A2, COLQ, VEGFA, GALNT4, MAPRE2, HMBS, ADORA3, BTG3, PLK2, RNF166, SMIM3, SIK3, STEAP2, CYP3A5, TRIM36, UBE4B, CEP135, BATF3, DYNLT4, RPS6KA4, SVIL, CYRIA, OXTR, RNF19B, MET, CKLF-CMTM1, B4GAT1, PTX3, IL36RN, MAP3K20, DAG1, MT1F, CREM, PNP, GCNT1, CHI3L2, HELZ2, CXCL5, RNF145, APOBEC3A, FHOD1, ACSS1, CALHM6, OSBPL7, CRIM1, RSRC2, TEAD4, CD300E, PDLIM4, GPR183, B4GALT1, DEF6, TAFA4, ARHGAP30, WDR91, BAIAP2, ACSL4, TGFA, EPOP, LTA, MTURN, SGK1, HHLA2, IRF2BP2, LITAF, RAB3D, SH2D3A, COCH, ACSL5, TRA2A, OSM, NR4A3, DRAM1, CARD14, OLR1, ARHGAP9, RND1, HS6ST1, FNDC3B, KCNK6, IQCE, ALG12, EPOR, CASP4, ITGA1, ABCC1, TRAF3IP2, ABLIM3, NDP, TSC22D1, MED13, SAMD9, EXT1, EHD1, DAGLA, PPM1L, MAP3K5, NR4A2, UBTD2, TMEM144, NFIL3, POU2F2, ZNF277, CLIC4, GBP4, APPL2, POLR3D, FKBP5, NKX3-1, ARRDC4, HCK, PRR29, PLAGL2, HHEX, CEP85L, SCIMP, ULK3, MREG, CLEC6A, TJP2, STAP1, SELPLG, ZC3H12A, LILRB2, MT1E, TSPAN15, SLC16A5, CMKLR1, SLC25A37, HSPBAP1, CYLD, UBL4A, GIMAP2, RREB1, MGME1, SH3PXD2A, RAD51AP1, CALHM2, OXSR1, CEMP1, ALCAM, GPR155, GRPEL1, EPB41L1, WASHC2C, ITPR3, RIPK2, AGFG1, STAT4, STK26, MTSS1, TM6SF1, SLC22A23, TLE3, ZNF618, SERPINB1, CDK19, LPCAT1, IFFO1, ATP6V0A1, NUPR1, TRIM34, CIPC, WNT5A, LPIN1, DNAJB5, GIPC1, BCL2L14, DAB2, SOWAHD, ARHGAP18, TRIM6-TRIM34, TRAF1, MLLT6, CPD, RIN3, MSANTD3-TMEFF1, RGS12, WTAP, OSGIN2, VSIG10L, NOXA1, STK17A, DEPTOR, NFATC3, ZNF697, CASP1, SSTR2, ENC1, LRFN5, TWF2, COXFA4L3, SLC39A14, ARL8B, DNAAF9, NEDD4L, APOL2, PTP4A3, A4GALT, TRERF1, SLC6A12, TMEM120B, ARFGAP3, ANKRD22, PURB, INSIG1, TNFRSF9, MAP2K5, RIMS3, POFUT4, LRATD2, UXS1, FLVCR2, ELK1, HCAR3, MIPEP, VCL, GFPT2, TPCN1, AQP9, TANK, CEBPB, TSLP, GPD1L, RASSF2, ARL5B, SLC48A1, RASSF8, RDH13, YBX3, SERPINB2, HS3ST3A1, DHRS9, SYNE1, VNN1, IFI44, TGFBR2, TIFAB, C1QTNF1, ZNRF2, UNC13D, TNIP3, ST3GAL5, BTG1, RAP1B, ECE1, VNN2, DDIT4, ST3GAL4, AMDHD2, ANKLE2, CHST15, FFAR4, ETV6, RCBTB1, ARNT2, PCK2, DEXI, NUDT4, GPAT4, HK2, CASP5, FGD5, FGD3, SEC61G, USP18, RPP25, KLF9, MMP3, PIM3, IL15, SOCS2, SLC29A1, CCNL1, GPR84, TRPA1, TNFAIP6, ARHGEF6, NFAT5, SDC2, METTL17, DISP1, RGS14, ALK, BRD3, BIN2, SLC7A11, PTPA, MIMS1, ALAD, SARM1, GMEB2, EBI3, EFR3B, SIGLEC15, LHFPL6, NCK2, ADCK2, EIF1B, RUBCNL, SH2D3C, GTPBP4, NHSL2, MCL1, AMPD3, PSD3, ETS2, TSKU, ABHD8, SCARB1, ABHD17C, DENND2B, GPR132, FCHSD2, EBF1, MICALL1, GNA15, IER3, KCNJ2, SH3TC1, MCTP2, RGS16, PTPRE, PPTC7, CFLAR, DTWD2, APBB1IP, BIRC3, CD48, DTX2, REEP4, GINS1, EGLN3, GPC3, MLPH, SOX13, REL, AFAP1L1, FSD1L, CCL1, SLC37A2, CYTIP, RNASEH2B, PIP4K2B, SLC16A10, SUOX, TNFAIP2, DISC1, ELL, TNFSF8, ANGPTL4, ARMC7, CKLF, ARID5B, TLR1, FAM53B, ITSN1, TRIP10, NBN, P2RY6, RASGRP3, RFTN1, SLAMF7, CD180, RHCG, LPAR6, MYZAP, EIF5, HLTF, PPAN-P2RY11, PAK1, DNAAF1, SASH3, TNFRSF8, RELB, TLR2, CEACAM19, PPP3CC, SESN3, GBP3, KCNA3, HDGFL3, RLIM, SESTD1, CCL5, RGS19, ABTB2, TMEM266, UGCG, IL1A, MBP, PIM1, PNRC1, SETDB2, PLEKHM3, IL12B, CARD11, TBC1D2, ADM, STEAP1B, OGFRL1, EPHA1, CAPRIN2, CTHRC1, RCAN1, GREB1, SLC2A3, NOCT, RHOU, GREM1, PTPN22, RND3, SLC26A11, OAS2, SRGN, SERPINB4, RPS6KA5, LACTB2, POLR1F, IFRD1, SGSH, CFAP161, VEPH1, ACOT2, IL32, XYLT2, ZDHHC7, MX2, HPS4, ZNF292, MAP3K8, ADGRE1, TFRC, ETV7, FCAMR, JUNB, SLC19A1, APOL6, KIF16B, NFKB2, RASA2, STX10, TCHH, AK4, DNAJC17, PCYOX1, ADGRE2, MX1, KIAA0513, PDCD1LG2, ABCC5, HS3ST2, FGD6, SLC46A2, MMP19, BASP1, SNX2, CEBPA, ELOVL7, BLNK, DOP1B, IL6, ADSS2, HAS1, ANGEL1, ADCY7, SSX2IP, B3GALNT1, NFS1, RHOH, PDK4, ZNF362, TCF19, ADGRE3, STRIP2, DMXL2, TPST2, PALD1, PIM2, HBEGF, TNFRSF18, IL2RA, TLNRD1, MAZ, PTGER2, ALDH1A2, SNAPC1, JADE1, IFITM1, PDPN, SAMD9L, STRN3, SLC4A10, KHK, AP1S3, DNMT1, CARD16, PDE8A, NFAM1, BACH1, LAMP1, CHIC2, ANXA1, IFI44L, RGS1, NUP58, CXCR5, C1orf21, ADAM19, BTN3A1, FCGR2A, TNFRSF1B, H3-3B, CXCL3, PDSS1, BCL2A1, IRF5, CCL8, ERCC2, LRRC47, BMP6, TBC1D4, NECTIN4, ATF3, PM20D2, ELMO1, ZUP1, ICA1, PSME2, TMF1, RRAD, WDR7, SUFU, LRG1, NRP2, CD300A, CC2D1A, RASGRP4, INPP4A, PMAIP1, CFB, TNF, MAST3, SLCO3A1, DOCK8, NFKBIA, CEP170, YRDC, NFIA, ZBTB10, IL7, USF2, PSTPIP1, C3orf18, IRAK3, TPM1, RNF24, TNFAIP8, SNX9, ZHX2, DUSP4, CARD9, SEMA4B, P2RY11, ACSL1, PHETA1, PCDH9, MFNG, SERPINF2, FLI1, TMEM87B, DNAH11, PLEK2, STX11, RAB42, LAMB3, TMEM86A, FPR1, S100A3, SAMSN1, NFKBIZ, CHML, UBAC1, TSPAN33, F3, BTN2A2, GBP5, ATP2B1, MTMR9, PANX1, CLCN7, FAM78A, TMEM26, CHST13, PYCARD, RGS2, BRAT1, SMYD4, SRC, RAB3IL1, PDLIM2, TNFAIP3, PXMP4, HSD11B1, TMEM63B, NT5E, SLC25A33, SLC9A9, GRAMD4, MMP12, RPA1, SLC11A2, GRAMD1A, MMP1, GPBAR1, CHRM3, FERMT2, KANK1, IVNS1ABP, RNF125, HECW2, ETV3L, SLC27A1, GPR34, MCOLN2, EPB41L3, WDFY2, ACVR1B, ADAMTS4, PRDM8, B3GNT8, ETV3, PGPEP1, SMARCA1, CEMIP2, IRF7, CDC42EP2, DENND4C, FAM124A, TEF, EHMT2, STK17B, MPZL1, HRH2, ADRA2B, THEM6, EGLN1, CEP41, HILPDA, CCL15, HSPA6, SLC7A8, MEFV, ARHGAP31, DUSP6, MXD1, PSTPIP2, RTN4IP1, ALOX5, MAFF, TRIB1, MCM6, NICN1, GK, ISG15, EPS8, RAP2C, SEC24A, POFUT3, TBC1D24, MAN2A2, THBS1, TFCP2L1, PALM2AKAP2, PSMA6, TP53INP2, DHRS3, TULP4, EFNA1, EREG, SLC40A1, CBX1, ABL2, MYO7A, GCNT4, S100A12, BLOC1S4, FILIP1L, FAM220A, NFE2L2, SNAI3, BID, PLOD2, DICER1, SERPINB7, GEM, ITGB8, TNIP1, TEX30, TSC22D3, CYP2U1, PWWP3A, PDK3, ARRDC3, MARCKS, ADORA2A, KIAA0930, ZNF589, PTGS2, PTGER4, RLF, ASAP1, PDGFA, EML4, LASP1, ASS1, RIOX1, EGR3, TLR8, NLRP12, CYP27B1, HCAR2, PFKFB2, TESK2, IER2, CYP7B1, UBE2D1, GADD45B, PTGIR, SIDT2, TMC8, PCED1B, C1R, UBE2H, ADIRF, RYBP, SEMA3C, ATP10D, SERPINE1, RSAD1, SLC7A1, PLSCR1, CLEC4D, CDYL2, HIF1A, OCSTAMP, MTUS1, LILRA5, LIMK2, CAMK2G, HS3ST3B1, SLC46A3, PPIF, CD70, ENTPD7, TMCC2, MPO, PHLDA3, GPBP1, NREP, CBR1, DOK1, LSS, ANPEP, CLDND1, EIF2AK2, HOOK2, KL, PLAT, SPECC1, SLC43A2, ZFP36, CD69, STOM, PWWP2B, IL4I1, IFIT3, CCL19, JAK3, SPTLC3, RTL10, C16orf54, CLEC12A, LACC1, RNF144B, TMEM248, IER5, IFIT1, CARMIL1, PTPRJ, PFKFB3, TIMP1, SNX29, DAB1, FRMD6, AP1B1, AGTR1, USP12, FAM13A, SUSD6, ANKRD37, CERS6, IL1B, STOX2, RAC1, DNAJB6, CIITA, DOK2, PRR5, RAPGEF2, SAMD8, CD300H, ADCK1, FEZ1, ARL11, RTN4R, NR4A1, RGL2, TNIP2, NCKAP5L, B4GALT5, CCL3L1, MTHFD2, PLD1, MYLK2, TCTN1, RASSF4, FRMD4A, EDEM1, DGAT2, MRO, CCL4L2, TYSND1, TRIM58, SHMT1, PNPLA8, PLK3, SNX24, FLT1, BAMBI, PIK3CD, PLAUR, CD83, MIF4GD, SVEP1, SNX30, RABGEF1, IRF1, BLZF1, LMTK1, BZW2, NAMPT, PKIB, SERPINA1, IL1RAP, ST3GAL2, RBM17, AGO2, APOL3, PLEKHO2, ARHGEF40, MARCHF3, HENMT1, ADRB2, FAM117B, ITGAV, CD300LF, RMDN3, PRR5L, HLX, TTC7A, DDX60L, SOD2, BCL6, PRKCH, RC3H1, NAB1, RAB13, IL1RN, NEURL3, FAM20A, ABI3, KCNAB2, PDK1, FOXO3, KLHL13, SAMD14, PUM3, TP53I11, NCF4, CLIP4, SLFN11, SERPINB10, TOP1, MORN4, ZFAND3, ASB13, ZFYVE19, MFSD2A, VSIG10, RHOF, MVK, ITPRIP, DSE, BCL11A, ICAM1, RAP2B, OPRL1, IL23A, KDM7A, SLC39A8, BAZ1A, HIVEP1, ABCA1, RNF135, RCBTB2, MB21D2, ADISSP, IL1R1, CEP85, C1orf122, SNAI1, FAM151A, SERTAD1, RACGAP1, NLRP3, CEBPE, GGA2, BCL3, SPHK1, CHST7, BATF, BHLHE40, LILRA1, ATP13A3, KCNE3, CMTM6, ZBTB4, ABHD6, SLC7A5, PPA1, MAP1LC3A, DHX58, RNMT, KLHDC8B, PAPSS2, C9orf72, TNFSF15, TBC1D9, IFIH1, VRK2, AKAP12, C17orf58, DUSP1, CD44, ACOT4, GSAP, SLC25A28, DUSP5, RAB21, BIRC2, GCLC, NDRG1, ENTR1, SMOX, GBP2, MSANTD3, ORMDL3, CLIC2, CCDC9B, GALM, MIER1, PRIM2, OASL, NIBAN1, NFKBIB, MMD, ADAP2, TNFRSF10D, DCUN1D3, CA12, CDCA7L, SFMBT2, CSF3, CXCL11, SLC36A1, KCTD7, CCDC71L, THBD, RHBDF2, PPARG, SLC16A7, SYTL4, INPP5D, ANKRD33B, XAF1, VAV3, ISG20, PPARGC1B, TNFRSF4, PDE4DIP, CEMIP, OMA1, MCTP1, FCAR, CSF2, PLEK, TNFRSF6B, EIF1, DENND5A, DUSP2, XIRP1, SBNO2, IL36G, TTC39B, GNB1L, MMP14, IL10, SGPP1, FPR2, CCL20, TM4SF1, DNM3, PPP1R15B, DOT1L, PDK2, MSC, PRKACB, ICAM2, CD80, OLFML2B, SLC35F6, GALT, PRDM1, LAMP3, RNASEL, RSAD2, TNFSF10, RGS3, S1PR2, MYO10, LYPLAL1, MCM4, RHOBTB2, ZKSCAN4, SPATA12, BRD7, PCNX1, EPSTI1, OTUD1, KYNU, GAS2L1, TMEFF1, CCL7, TFDP1, ETS1, TEX2, MARCHF1, RNPEPL1, HAPLN3, ALS2CL, FSTL3, OPN3, EEPD1, CD40, DNAJB4, KCNJ5, GAB3, SINHCAF, SOCS3, TNFRSF11A, GRAMD2B, MUCL1, MAP4K4, CHSY1, TBK1, PLA2G4A, OSGEPL1, N4BP2L1, SLC2A1, DDX3Y, PTPN2, EPHB6, PDLIM7, PIK3AP1, SLC35E1, KLHL22, CCL4, GNAL, DBNDD2, RIGI, LYN, IBSP, UPB1, TNIK, CHST2, RAB11FIP1, CHLSN, AKIP1, SLC2A8, WDR81, CD226, FOXRED2, FCHO1, TOR3A, DHDH, TDRKH, ZNF641, EYA2, PIK3IP1, FOSL2, LRRC32, PID1, ZNF654, GK5, RCN1, LIF, CSRP2, LYRM1, SLC1A2, NDST2, DDIT4L, PLCG1, SPINT1, BZW1, MPHOSPH6, IL6ST, SLC17A5, RITA1, KMO, IRAG2, PHLDA2, SH3PXD2B, C12orf76, TIFA, RMDN2, POLD1, SLC29A3, CSRNP1, ZFP36L2, SLC37A4, TLCD3A, LIPN, RUNX1, SSH3, GIMAP6, LTA4H, HIVEP2, GCHFR, ESF1, GZMB, MAP2K3
Column: mmc1.xlsx-Table_S3_DE_genes-R848
Caption: Supplemental Tables S1–S9

Genes (1063): ASPHD2, CD180, ATP2B1, CFH, BAK1, TNFSF8, MYLK2, SLC38A5, PELI1, TNFSF18, FMR1, UBE4B, PIK3R6, RAB3D, IL15, SERPINB1, ABL2, FGD2, PSME2, ANKRD22, SLC39A8, KDM7A, LYSMD2, SLFN5, LILRB1, EHD4, RNF24, RSAD1, NAMPT, DMXL1, GCLM, CCR5, SPHK1, H3-3B, GLS, TRIM33, PAX3, SLC30A1, GPR161, ARHGAP5, LY6E, EIF2AK2, HELZ2, RGS14, KAT2B, MAEA, TBC1D8, BTN3A3, NCF1, SOS1, EHD1, ATF3, FUT4, SARM1, TRADD, GPRIN3, SLC2A6, HSCB, CGAS, CYRIA, FFAR2, ANGPTL4, PMAIP1, LAG3, RIPK2, HERC5, TXN, SASH1, RNF149, DNAAF1, KCTD14, MAP2K6, GIMAP5, KDM6A, RAC1, XIRP1, MARCKS, RGS1, BIRC3, UBP1, FOS, BRIP1, RBMS2, RUFY3, MAP1LC3A, PLA2G15, SAV1, IRF1, MMAA, SLC29A3, PGAP1, NHSL2, SAMD9, SLC31A2, RUNX3, THEM6, TSEN2, HCAR2, UBAC1, IFI6, MYO10, FKBP1B, PTMS, KIAA0040, AQP9, IFI44L, PSTPIP2, TNFSF13B, PDGFRL, DAB2, RNF217, NENF, PPP2CB, NFIA, PSMA2, CKAP4, PSMA4, ANTXR2, JUNB, DSP, GBP3, POGLUT1, CASTOR1, PARP15, SLC19A1, ASAH2B, DEF6, ARHGAP31, SQOR, DISP1, PCNX1, OAS1, IFIT1, TNFSF15, AK4, SP110, NRIP1, ARHGAP9, RASGEF1B, PML, ADGRE1, SRGAP2C, CMKLR1, NLRP12, ASCL2, GBP4, RELB, PDE4DIP, UBL4A, SAMTOR, CXCL11, BET1, TIFA, VAMP5, HIVEP1, FAM131A, SCIMP, GRB10, SNX10, MACF1, SAMD9L, ARMCX1, ASB13, OPTN, CCDC186, MIDEAS, RGL1, TRIM22, GAS2L3, GJB2, MAN1A1, AKAP7, STX17, TBC1D2, TLNRD1, ZNRF2, ARL13B, JRK, NCK1, KLF9, NUP62, CASP10, BATF3, MDK, NHSL3, CFB, NFKB1, IFI44, CASP1, SFMBT1, NT5C3A, PANK2, TOP1, CHRNB1, IFIH1, TNFSF10, TMIGD3, PHC2, NCOA1, ZNF107, EXT1, ARL5B, GCNT4, FRMD3, SGPP2, CEBPE, TMEM229B, GAREM1, RAB24, ACOD1, B4GALT1, EBI3, GRK2, IDO2, HDAC5, AMPH, SLFN12, STK17A, GUCY1A1, JAK2, WDR86, IL15RA, NLRC5, IL10RA, ITGB8, RMI2, SLCO3A1, TGIF2, SLCO4A1, ZNF589, NUPR1, RUSC2, FAM47E-STBD1, CHST12, RNF19A, TRIM5, HCAR3, PDK2, P2RX7, DAPP1, NFKB2, TNFRSF10A, DUSP1, CXCL12, OAS2, CLEC4E, LPAR5, CBX6, MOB3C, EDARADD, PSMB9, TLR5, RRAGC, RSAD2, LILRB4, GRAMD1A, ETV7, C1R, WARS1, NUDCD1, GIMAP4, VRK2, UBXN2A, NFKBIA, TMEM140, TP53INP1, ZC3H12C, TYMP, NECTIN3, ID3, TAP2, LCP2, SLC8B1, EREG, CCL7, TRA2A, CCDC106, RCAN1, ABHD8, CCDC32, TMEM263, THEMIS2, FHOD1, IL1RN, PRAM1, RIPOR1, UBE2L6, NR4A3, ATF5, DNAJB4, TMTC1, PPA1, UBD, CIMAP1B, IRF2, RNF114, GPR34, SELENOO, NADK, PPARG, ELL3, IRAG2, SELENOI, SLC22A16, CXCL2, ARL9, TRERF1, IFI16, BAZ1A, FPR2, NIBAN1, ISG20, SEMA3A, LNPEP, TMCC3, WDR81, SGTB, ANGPTL6, CASP5, DVL2, LYRM4, PARP10, FZD4, TNFRSF9, KANK1, HEG1, UBE2Z, CD2AP, ENO2, PHF11, ZNF552, CXCL1, APPL2, CEP57L1, SERPINB2, KMO, CCR7, ZBP1, CNTLN, P2RY6, CD40, TGFB2, TNF, MLKL, DOK2, TK2, XIAP, ISG15, ZBTB42, CNIH3, ZMIZ1, STIMATE-MUSTN1, EXOSC9, HESX1, MAF, ARL11, RIGI, COXFA4L3, NOD2, TNFAIP8, SERPINB10, TNC, SRGN, GRAMD4, PANX1, IKBKE, LTA, TMEM106A, RND3, PHACTR2, PSMB8, TNIP1, IDO1, MT2A, JUP, NMI, CDC42EP2, RUBCNL, CXCL3, TSC22D1, SEMA4D, ELOVL7, GPR84, SCARF1, TLK2, ADM, PARP14, LONRF1, BBX, PTPRE, TGM1, USF2, SSTR2, FNDC3A, UNC5C, DOP1B, ABHD6, APOL2, MFN1, RXRA, FAS, MX1, RET, RAPGEF2, TACC3, SRGAP2, RAB42, CLIC4, POLD1, PPP2R2A, KYNU, C17orf67, IL27, TRIM21, HAMP, TASL, KLHL22, TNIK, TNFAIP3, OPN3, CLEC4D, MRPL34, ID2, AIM2, CEBPA, PFKFB4, C1GALT1, GTF2B, TOR1B, ARID5A, BCAR3, BLOC1S3, TEX2, SEPTIN4, TRIP4, SLC7A8, ICAM1, MRPL32, SLC9A5, TGFBR1, DTX3L, SOCS3, JAG1, CTNNBL1, RTL10, CEMP1, NFKBIZ, IER2, HIVEP2, STAT2, IGF2BP3, RNF166, UBE2S, SMAP2, RSBN1L, TMEM171, ANKRD33B, PLA1A, ZFP36, KCNAB2, PHACTR4, IFIT5, MREG, ADPRS, MMD, HS3ST2, TMEM273, EHBP1, PLSCR4, OTULINL, HLA-F, PDCD1LG2, GALNT3, ZNG1B, STOML1, RASSF7, PLAU, STAT1, PRDM1, SOD2, GIMAP2, AGRN, MAP3K8, NFE2L3, STAP1, NLRC4, PWWP3A, APOL1, DDIT4L, DDX60L, MAST3, LRRC3, CD80, BRAT1, BCL2L14, DGKZ, PXN, SRC, CASP8, CLDN23, SLC71A1, CCL3, LMO2, PARP12, TANK, GRIN3A, HOOK2, RNF44, EEF2K, TLR2, ZC3HAV1, RELA, AGPAT3, TLE4, TRIM26, ATP10A, CASP4, NXF1, PIM3, KLF4, HELB, RAB8B, YPEL3, STBD1, C3orf38, ANGEL1, MNDA, MCMBP, PPP3CC, HSH2D, USP18, JADE2, WDR91, ZBTB4, SLC41A2, CD38, C1GALT1C1, NFE2L2, PRELID3A, PTPN1, CDC73, PHETA1, ELK4, ALDH1A2, PI4K2B, TFEC, RXFP1, TTC39B, MVB12B, TRIM36, DSTYK, TJP2, DLL1, DDX60, NECTIN4, EXOC3L1, CNP, FES, GBP5, RUBCN, GTF2E2, ADPRM, TMPRSS13, PRF1, CAV2, ITPRIPL2, PTX3, TMEM63B, HS3ST1, GCNT1, NOCT, SOX13, STAT4, VEPH1, TJP1, RAB3IL1, TNFAIP2, PLSCR1, EPOR, SH3GL1, ZNFX1, PTPRA, ENDOD1, RBMS1, RIPK1, NR4A2, CCL15, CD47, ADAM19, HNRNPLL, RIN3, CASP7, DIPK1A, MIA3, SP140, ADORA3, ETV6, DNAJA1, BLTP3A, RABGAP1L, SHFL, ZDHHC9, GREM1, DRAM1, CD48, GIMAP8, EYA2, KPNA5, NECTIN2, C5orf58, DCP1A, LAP3, GPR132, PALM2AKAP2, PDE4B, APOBEC3A, JAK3, NR3C1, CREBRF, TICAM2, RBM43, ADAMDEC1, C9, GBP2, OGFR, DUSP5, TBK1, FGL2, CMTR1, RITA1, PSMA6, MBNL2, FAM177A1, LAMP1, SMAD3, APOL4, CD1D, HDX, N4BP1, LAMP3, PMP22, IRF4, SPTLC2, FNDC3B, TENT4A, SPECC1, IFNGR1, MID1IP1, KCNJ2, CR1L, ABCC5, BLZF1, SAMSN1, AKAP1, STARD4, CYTIP, SP100, BNC2, SMCHD1, ODF2L, GRAMD2B, ADAR, APOBEC3F, CD83, MAP4K4, PLEKHO1, HS3ST3B1, IFIT3, EEPD1, CD28, MED13, FYTTD1, SOWAHD, RTP4, PKN2, FOXF1, GPR141, ACOT11, RBM34, CAMKK1, CCP110, PER3, BAMBI, TMEM268, PTCHD4, TBC1D24, IGFBP6, SLC25A28, KANK2, BMAL2, GPR180, BAG1, CCL4L2, NKX3-1, EPB41L5, STOX2, FAM76B, CIRSR, OSBPL7, IRF9, TSKU, IFIT2, ADORA2A, DEK, ITIH4, CCL3L1, LMTK1, LYN, OTUD1, MVK, BST2, PFKFB3, PLEKHG3, USP12, GCNT2, RGS20, RAP2C, CXCR4, PTGER2, ZCCHC2, SH2D3C, XRN1, PABIR3, SESTD1, COQ10A, DENND5A, GTPBP1, ACSL1, MAML2, TRAF1, BOC, UBE2E1, RNF138, GGA2, SLC20A1, OGFRL1, USP25, VPS54, KCNE3, GPR31, SLAMF1, SCO2, EMC2, ARID4B, RAB39A, TRIM25, IFITM3, SGPP1, OR2I1, CCL4, SLIT3, FBXO6, DSE, MYOF, SERPINB9, FCHO1, GK, ST6GALNAC4, TRMT2A, KARS1, FAM241A, IL18R1, BLVRA, PTPN22, CXCL9, OASL, ANKIB1, SPATA12, B4GALT5, TNFAIP6, CARD9, CBR1, ABTB2, RORB, RPP25, TRAFD1, GIMAP1-GIMAP5, CCL5, UBA7, TMEM47, SAT1, APOBEC3G, SMCO4, RBCK1, PRSS23, NOL4L, SCIN, RGS18, CERS6, BMPR2, OAS3, PNRC1, CXCL8, PAX5, XBP1, PLAAT4, PPM1K, PCGF5, FASLG, VCAM1, RICTOR, SORBS3, FNIP2, CCRL2, CCL8, SAR1A, IL1B, NEURL3, TRIL, SOCS1, SRGAP1, CBR3, GPBP1, TNIP3, STOM, MYD88, CARD16, PLAGL1, NSUN3, SLC36A1, PTGER4, ST3GAL5, N4BP2L1, GPD2, IGFBP4, FLYWCH1, TTC39A, KLF6, SMYD4, C3orf52, APOL6, AMPD2, RAB11FIP1, MALSU1, VCPIP1, GOLGA4, GCA, TPST2, TRIM56, NT5DC3, HDAC7, MTSS1, ZRSR2, PTPRJ, PIK3IP1, PSTPIP1, SCLT1, DYNLT1, CALHM6, SLC27A3, PP2D1, CH25H, CD69, BAIAP2, S1PR1, BTG3, NCOA7, MSANTD3, HAPLN3, GMPR, HMOX1, CXCL10, PARP11, MOV10, MFSD2B, UBE2D1, RNF125, CEACAM1, NBN, ORAI3, TMEM86A, DENND1B, PSD3, PRR5L, PCED1B, APOL3, GDF15, MICB, IFNB1, PSMA3, WTAP, CPEB2, MSC, MCOLN2, ZC3H12A, ZNG1E, LAMP5, MTF1, CSRNP1, STIMATE, SH2B1, MOAP1, ERBIN, NISCH, RHOU, SNX20, USP15, FXYD6, CREM, DNAAF9, AXL, GIMAP7, GBP1, ENC1, ARAP2, OSBPL6, USPL1, SAMD4A, SLC46A2, NUB1, PRPF3, SPSB1, GCH1, SUB1, EHMT2, JADE1, ARHGEF11, PNPT1, CTDSP1, IFI27, TCHH, SLC46A3, RTCB, ANXA2R, TRANK1, VCAN, PTGS2, SH3TC1, IL7R, IFITM2, CERK, PTPN2, ATG16L2, PEAK1, LIFR, CCL23, PIWIL4, IL7, GZMB, CCNA1, SFT2D2, DOK3, SERPINF2, EPSTI1, RUMY1, SUFU, BTC, BTG1, CFLAR, TBC1D14, TMEM37, PXK, CCNL1, CITED2, IL4I1, ZNF277, IL6ST, MASTL, GNB1L, PRKCD, SIGLEC9, CMPK2, IL18RAP, KCNS3, TEF, SP140L, IRF7, CRIM1, ZNF362, COTL1, MCL1, TRIM31, RIPOR2, IFNG, RNF213, TFCP2L1, BCL2A1, RHCG, BATF2, GREB1, NEXN, PDK4, RNF144B, MX2, KIAA1958, THBD, XAF1, EDN1, BLTP1, CCSER2, IFI35, RBBP6, AMOTL2, SERPING1, TLE3, HSPA1A, LHFPL6, IFITM1, SLAMF7, CCNJ, TCF4, ZUP1, PDLIM2, SEMA4A, PPP1R15A, SESN2, ARID5B, TDRD7, ZNF331, SSB, RGS12, IL6, AIDA, GSDMD, LRRC25, SQLE, RIN2, MERTK, PGPEP1, POGLUT3, TRIM32, DHX58, C21orf91, PTGIR, SLC46A1, SAMD14, NCOA2, IL18, RGL2, FXYD6-FXYD2, TGFBR2, DEPTOR, HERC6, SMARCA5, GADD45B, LRRC32, TFEB, SLC27A1, PELI3, TAP1, TIA1, SECTM1, PARP9, VAV1, IRAK2, SIPA1L1, NEK6, MLLT3, CYLD, INHBA, PLEK, CCL20, RNF19B, STX11, TMEM217, SPAG1, DUSP6, CLEC2B, NCKAP5L, FFAR4, CD274, TENT5A, RANBP3L
Column: mmc1.xlsx-Table_S3_DE_genes-poly_I_C
Caption: Supplemental Tables S1–S9

Genes (387): GNB1L, NFKB1, ZC3H12A, ZNF277, SLC29A3, OPN3, SLCO3A1, GRAMD1A, WTAP, RGS14, N4BP2L1, ASB13, WARS1, RUBCNL, ZC3H12C, BAZ1A, RNF125, TBC1D2, IFIT1, ATF3, MSC, SLAMF7, OTULINL, EEPD1, ABTB2, SLC46A3, SOCS3, SRC, TEF, DSE, DAPP1, PTPN2, KCNAB2, CD28, DEF6, EDN1, SORBS3, KLF9, RAPGEF2, SLAMF1, MT2A, TNC, APPL2, GJB2, GK, IL1RN, ABL2, SUFU, DEPTOR, DOK2, ENC1, CCL3, NFKB2, MAP1LC3A, HCAR3, OSBPL7, SLCO4A1, CD69, PTPN1, PTGIR, CD180, BTG3, ANKRD22, AK4, MTSS1, IL7, BAIAP2, LILRB1, CD83, COXFA4L3, DNAJB4, ACSL1, CD80, TFCP2L1, STOM, GGA2, HDAC5, MTF1, IL27, CASP1, TNFAIP8, ZNF362, EHD1, LMTK1, LAMP3, WDR81, APOBEC3A, ATP2B1, TNFSF8, ADORA2A, SLC41A2, CREM, CLEC4E, CLIC4, THEM6, GCH1, FCHO1, ABCC5, EHMT2, IL1B, CDC42EP2, SCARF1, RTL10, STX11, CCL20, PLEKHO1, RNF166, POLD1, CCL3L1, ELOVL7, TANK, CAMKK1, CD38, SAMD14, PIM3, SLC46A2, CASP4, MREG, NECTIN2, SLC36A1, CXCL2, RELB, TMIGD3, USP12, RIN3, PRR5L, RND3, ADGRE1, DISP1, RNF24, TK2, SERPINB10, ICAM1, PSTPIP1, PPARG, SPECC1, FES, OGFRL1, TMEM37, RNF144B, PTPRE, PSTPIP2, TXN, PALM2AKAP2, SERPINB9, RAB3D, PCNX1, PRELID3A, MERTK, GPBP1, GOLGA4, MAP3K8, CFB, STK17A, DDIT4L, GBP3, TRIM36, PDK2, HIVEP2, GPR132, CERS6, WDR91, APOL3, DUSP5, CARD9, VEPH1, FFAR4, TNFAIP3, SESTD1, ACOT11, TRERF1, SH3TC1, CEBPA, TNIP1, IL15RA, PFKFB3, ANGPTL4, EYA2, PRAM1, ARID5B, IRAK2, MYLK2, HAPLN3, MYO10, GADD45B, PTGS2, GBP5, STOX2, CFLAR, OTUD1, SH2D3C, RAP2C, LRRC32, ADM, TNF, IFIH1, CD40, ZBTB4, NOCT, SRGN, SLC27A1, RPP25, CCL8, SEMA3A, IL15, KYNU, CYRIA, PLSCR1, NUPR1, RGS1, DGKZ, DRAM1, TMEM217, EBI3, XRN1, B4GALT1, JUNB, GBP2, TCHH, TEX2, STAT4, SLC2A6, TLR5, SARM1, IL7R, LPAR5, TNFSF15, SOD2, KDM7A, C1R, DENND5A, ITGB8, GCNT4, CXCL8, SLC19A1, PDE4B, SLC7A8, N4BP1, TLNRD1, CMPK2, CCL15, NFKBIZ, TNFAIP2, RGS12, PMAIP1, RIPOR1, PNRC1, PTPRJ, CEBPE, SOWAHD, FPR2, GRAMD4, CCL5, B4GALT5, CXCL1, TNIK, TPST2, EREG, PDE4DIP, VRK2, NAMPT, TMEM86A, ZNF589, TGFBR2, CRIM1, SLC46A1, NISCH, ABHD8, DDX60L, DUSP6, PRDM1, PPP3CC, DUSP1, TNFRSF9, BCL2A1, VCAN, NR4A2, SOX13, KMO, GREM1, NFIA, RNF19B, FLYWCH1, SIPA1L1, LHFPL6, ZNRF2, ADORA3, RIPK2, SNX10, NIBAN1, CLEC4D, INHBA, ADAM19, MCOLN2, JAG1, MCL1, RITA1, CASP5, GCLM, GBP1, ARL5B, TSKU, ISG20, DNAAF1, HS3ST2, IDO1, HCAR2, ACOD1, PHETA1, PPA1, RHCG, MSANTD3, IL6ST, RAB42, BAMBI, XIRP1, CYLD, MED13, CSRNP1, SERPINF2, BTG1, JAK3, AQP9, SGPP2, TRAF1, NFKBIA, PIK3IP1, NR4A3, PGPEP1, RSAD2, CXCL3, TTC39B, TMEM63B, LYRM4, FNDC3B, NHSL2, NCKAP5L, SERPINB1, TNFAIP6, EPOR, PSD3, TRIM32, TFEB, MVK, KCNJ2, TNIP3, CCL4, SAMSN1, ALDH1A2, MMD, UBAC1, GRAMD2B, PTGER4, SERPINB2, CCL4L2, HOOK2, PER3, NBN, PANX1, NLRP12, GREB1, VAV1, TBC1D24, RIGI, CEMP1, SPATA12, PLA2G15, HIVEP1, SOCS1, DOP1B, PTX3, CD48, GPR34, LYN, HS3ST3B1, SSTR2, NKX3-1, SLC39A8, CD274, BIRC3, RAB3IL1, IL6, RCAN1, PSMA6, TJP2, CCR7, TOP1
Column: mmc1.xlsx-Table_S3_DE_genes-All
Caption: Supplemental Tables S1–S9

Paper: PMC8191339 (part 2 of 3)
